Source: Rummagene, which extracts columns of genes from supplementary tables. Genes are given as human symbols even where the study used another organism, and not in the table's order.

Genes (764): DSE CCDC14 HIVEP1 PDE9A RNF144A CDR2 SIPA1L2 PCNX2 CHN2 IL6ST S1PR1 MTCL2 OGFRL1 SNN CCDC141 PITPNC1 VCAN RBM47 DNAJA4 ATP10A KCNH3 ARAP2 MMP9 FER LTBP3 TSPYL5 MUC2 PRKCE TMEM178B GRIK4 PYHIN1 CCDC88B ITPKB CNR2 PC TESPA1 RUBCNL RASSF4 PHACTR2 NRXN3 CCND3 ALPL SNX2 FKBP5 TRERF1 ASPM STAT5B LHFPL3 SERINC5 NRG1 ZDHHC14 NIPAL2 GRAMD1B BANK1 TRPS1 BCL2 IRF8 USP4 TMEM154 HHEX SETBP1 IL7R KLHL14 IL21 AEBP1 PDE6B LITAF PLEKHG1 RPL37A FARP2 STAG3 TBC1D9 ATXN7L1 BTK APOD MILR1 DGKH BRCA2 ZC3H12D SLC25A25 ANKDD1B PIKFYVE AMPH NFATC2 GCNT2 DENND4A LRP2 CD5 KCNMB4 TNFRSF13C KCNN4 CTTN SLC22A17 CNTNAP2 ELFN2 SYPL1 LUZP2 SPRED2 TROAP FGD2 TCL1A LAT ADTRP LIPA KCNH4 IRS2 WWC2 LIPN ADAM9 CD40 FCMR WDFY1 PLPPR4 STAP1 TPX2 ABCA2 TLE1 THADA DEDD2 PIK3AP1 EPB41L2 MYB PDE1A GAPT DENND11 FCER2 IQCK TRIM8 CLEC17A MCTP2 ARHGAP24 JCHAIN ZC3H12B ARRB1 SSBP3 GGA2 ITGAX YY1 RHOBTB1 DAZAP1 FCRLA PPP1CC KCNAB2 GLI2 DENND1C TSHZ2 EVL TMEM184B TSPAN32 CAB39 CPT1A CCDC124 NRGN RPL11 SH3KBP1 TNFRSF18 AKAP5 HDAC9 CD40LG ZC3H12A HS3ST1 USH2A LAPTM5 IFI30 CAMK4 HCK IKZF2 PELI2 GBP7 TRAPPC9 PNOC SLC15A2 MYH9 CD3D FGD4 LY75 CARMIL1 UNC93B1 DGKD SUSD1 EIF4G1 IFNGR1 ATRNL1 MEF2C ERP29 ADAM19 EIPR1 TLR10 NAB1 RP2 AFF1 PEAK1 MT-CO3 JAM3 KLHL33 VCAM1 MT-CYB DNHD1 CCR6 AAK1 BMP4 CEPT1 PARVB ARHGAP10 ABTB3 COL6A3 DKK2 UBASH3A LY96 RAB31 MLLT6 CSF1R VAV3 SLCO3A1 IL11RA CD47 MN1 NEK10 RAI14 PRKCH HMGN5 TP73 TGFBR2 NCALD RASGEF1B ATXN1 BLNK SH2D1A KIF13A ANKRD35 EBPL STK39 TGFB2 TRAF2 MPPED2 FRMD4B DOK5 SSPN ARPP21 TREML2 CD6 CMPK2 LPL ZNF101 LDB2 ACTN1 EPHB1 CD247 ZFPM1 HPS3 RNF149 CLEC2D FAM163A TCF7 KIAA0040 ALDH2 EPM2A SPSB1 AP1B1 PRRC2C CD37 LYN SLCO4A1 SEMA4D ABR THBS1 MRTFB ZGPAT CD72 MMP17 CDYL2 KCNB2 CTSH MAPKAPK3 CASP10 LDLRAD4 MGAM MNDA BICD1 LRIG1 ADAM23 RNF19A ADGRG4 MKI67 CUX2 APOL2 MYO1E RASGRP3 GRAP2 SLC7A10 TSPAN33 ABCA4 FTL RPS6KB2 CTNND2 NT5C3A MTPN MOB2 PKIG NFIA SMC6 NOTCH1 LRRTM4 TIGIT PCLO PLEKHA2 JAKMIP1 CHD3 DUSP16 MS4A1 ATP9A PLPP3 WNK1 RGS9 RIPOR1 HERC5 NEK7 MLLT3 SEMA7A GNG2 KLHDC4 RGS7 KCNH2 ABHD12B BTG2 ATP8B1 RARB CD74 CD200 PDE7B C1QB TC2N RGS19 EML3 ZFYVE9 HECW2 DLGAP1 ASB2 ST6GALNAC5 GRAMD2B ZNF385A TSPAN12 CUL9 DAPK2 TRAF1 ARHGEF3 DENND3 NIBAN3 BAZ2B ZNF395 CD84 PAX5 SLC9A9 CREB3L2 IL15 SAMD4A IL12RB2 LYZ CRIM1 VAT1L TENM4 CD22 DENND5B LEF1 TRIM7 PLD4 SELL C3 CD86 TMCC3 TMEM106C AHI1 MREG RFFL CHD8 CENPE PIGG FCRL5 SLFN5 EHD4 ATP10D CD3E SLC8B1 TSPAN3 PPFIA2 EFCC1 ITPR1 ZEB2 ALCAM RTN4IP1 GIT1 THEMIS PRKCQ OTOG PTPN20 IRF5 RGS3 VAV2 KHDRBS2 ZNF831 PLBD2 XKRX SWAP70 IL2RB GRK3 HS6ST3 CFAP92 CRYBG3 HHAT PIEZO1 ATP2B4 SYK CD93 STK17B MYLK WDFY4 LRRK1 STAC NTRK3 NDST1 PPP6R1 SRRM2 XBP1 KCNK1 PDCD1 RALGPS2 SYNDIG1 PRCP LAT2 GLCCI1 GRIA2 GIMAP7 KIAA0825 RPH3A CIITA FAM174B HTR1F FCGR2B PXYLP1 KYNU ACTN3 AFF3 MCC RNF150 GATA3 PTPRG PACS2 NCKAP5 SNTB1 APOE PLXNB2 EGLN3 TMT1A SEMA4B PHACTR1 ANK3 UBE2J1 MPEG1 TTC9 EYA2 TIAM1 ADARB1 EPHB6 NRXN1 LRRC8C NFATC1 CPNE5 ARHGAP26 KSR2 TRIM13 NAGK NUP62CL RCAN2 PLCG1 MT-ND4L CNIH3 CD96 SP140 LCP2 CD55 CTLA4 APBA2 COL16A1 L3MBTL4 KMO SMPDL3A PTPN7 TJP2 CD83 TTN SEL1L3 CCDC50 DPEP2 LIF VIPR2 CLVS1 CASS4 WASHC4 CYRIA TUFT1 PLD5 CTSC MVB12B CMTM8 TACC3 GIMAP8 ZNF827 FAM3C S100A1 CCSER1 IGFBP4 SMIM14 IL6R RGS18 TPK1 GNAQ MARCHF1 WDR6 PIP5K1B NPDC1 CCSAP IMPACT DNMT3A ITK SKAP2 TOX2 SLA TCIRG1 MOB1A IPCEF1 SH2D2A RAB3C ICOSLG CTNNA2 CEMIP2 ARL3 RNASET2 SOX5 PITPNM2 CMYA5 ROBO2 CFH NCF1 VWA3B PLCL1 JAK3 SERPINE2 HPCAL1 VWA2 TNFRSF1B RAB43 ABCA5 TPD52 ST6GALNAC3 FAT3 BCL11A TMC6 PSD3 GIMAP6 TLR7 ADAMTS10 ISG20 BICDL1 GAB2 NHERF1 CNBD1 ITGA1 CORO2A ZBTB38 PPP3CA DGKZ ICA1 TMTC2 ERGIC1 LRRK2 CPSF4 KCNA2 GYS1 SLC16A7 FYB1 KCNE3 CACNA2D4 ZSCAN25 GPRIN3 MT-ND6 CPPED1 CTSS KBTBD8 PDZD4 CD180 ATP2B2 LPAR6 TIAM2 SDC3 ZFYVE19 RNASE6 SULF2 TTC27 OTUD7B DST DGKA RGS10 CD79A RASAL2 TFRC ZCCHC14 GPR155 TASP1 RAP1A MDGA2 CD28 DRAM2 ESR1 DOK2 FCHSD2 SPOCK2 ICOS WHAMM PLEK DHRS3 WSB2 NCOA1 NUMA1 PTGS1 INPP4B PHF19 GZMB RAB30 KLC1 EBF1 ZNF16 GEM MEIOSIN IFNGR2 KLRD1 LTBP1 UTS2B OTC RTP1 CD79B ZNF609 PSMA2 HAPLN1 MANBA FDCSP AUTS2 SRGN ADRB2 MEFV JUP SLFN12L BCL11B SGSM3 JADE3 OLFM2 TSPO CD9 PLCG2 FASN KIAA1671 GRIK5 NR1D2 PTPN11 MAGI2 CHMP7 KEAP1 OXR1 SDF4 SIGIRR PLEKHG3 FUT9 PSTPIP1 SCG5 DMD MAPK6 AGBL4 RALGDS LTBP4 ANKRD62 APBB2 OSBPL10 MARCKS MZB1 FAM219A RASSF1 CARHSP1 IQSEC1 HDAC4 ITGAL TNFRSF25 KCNK5 TCHH KCNQ5 SPSB2 PTPN13 RUFY3 PDLIM1 SPATA13 HVCN1 XXYLT1 EXOC6B ZKSCAN5 CDH12 CD19 SKAP1 UBA52 FCRL1 CHD7 INPP5A STK17A GAB1 KCNB1 PADI2 L3MBTL3 GSAP CNNM4 SEC31A ENC1 TBC1D2B GFI1 RAB27A ANK1 TOX UBD MT-CO1 ZDBF2 IKBKE N4BP1 TNNT3 HIVEP2 GRM8 FAM81A NFKBIA PTPN6 POU2AF1 SAT2 WHRN TCF4 MGAT5 CENPF ZBED8 EML5 TSPAN5 CD4 ABHD6 SLC6A6 PDXK CD24 UBASH3B ZNF536 KIF21B ITGB8 KLF12 SCN10A BATF MAF AP3S2 TNIK CDK14 FLOT2 EAF2 PIGK AGAP1 RBMS3
Column: Table_2.xlsx-SLX321-v1mac_pvsm_up-Unnamed_0
Caption: compared to CD32-CD4+ T cells for MAC and AGM, respectively ( Figure 4A and **Table S2**)  List of genes up- and down-regulated in CD32+CD4+ T cells when compared to CD32-CD4+T cells  Click here for additional data file

Genes (1463): EFEMP1 MED12L NOTCH1 SLCO5A1 BCAS1 NXPH2 NLRP1 SYT6 ATP6V0D2 CHD6 TBC1D9 LPAR1 PIAS2 SCN7A PTPRZ1 PIP5K1B AGMO RAB28 TRPM3 HEG1 NSF CD4 CACNG2 EIF4G3 NTRK3 ALCAM HDAC2 RFTN1 MANBA COX20 RAB43 TNK2 GRAP2 IGFLR1 JAK3 MITF ABCC6 GRAMD1B CDH13 THSD7A WDFY1 SPOCK3 GRIN2B DUSP4 HLA-DQA1 GABRA3 PTPRK CD247 HLA-DQB1 CHRDL1 CD28 PCBP3 FSHR HUNK CARD19 TNRC6B THRA DENND11 SPI1 KIRREL3 TNFSF8 PGAP1 TGFBI ANKH MOB2 RPS6KA3 LY9 ENTHD1 H1-10 IL6ST SCAPER AK8 CRMP1 NDST4 SNTB2 NIPAL2 MED19 CWC15 PRLR PCSK6 SH3BP5 JAKMIP3 TMEFF2 ADGRG6 TRAT1 RAB37 CD52 JADE2 MAGI1 CDC14A TMEM132B ANO2 SKAP1 NLRC5 CPEB1 ATP13A5 BICC1 ZSCAN18 ZNF385D JPH1 CD40 PLA2G4A SH3GL1 GRM3 WDR31 TMC8 MYO18B MOV10 CD3E SMPDL3A SYNE1 TCN2 METTL8 CLEC6A MTA3 IPCEF1 MBOAT1 DCC DGKB UNC5D FCRL3 BATF PELI1 PID1 PCDH19 FN1 INPP4B LGI1 SNX6 LTBP3 ARHGAP28 DDX60L ADAMTS18 CACHD1 CEP126 CADM2 RSPO2 MBNL1 ADRA1A REDIC1 ASRGL1 ANO4 NCOA1 APOL6 SPTLC3 PITPNM2 MGAT4A RIMS2 SIDT1 TNS1 AGBL2 ITGB6 SRSF12 C1GALT1C1 TRAF3IP3 ETV6 PLCG2 TTL PISD SH3KBP1 MYO5B MRPS6 NCOR2 PIK3IP1 MCTP2 MTCL2 CD72 AMMECR1 ME2 EPHB2 RHOJ TNS3 ANKFN1 TENM1 ANXA1 NCOA7 RAPGEF2 SPOCK1 TUBGCP6 SEC31A SSH2 PPARD CYTH1 WASHC4 ATP2B4 TPST1 ZNF831 ATP2B3 COL24A1 PIEZO2 ATP13A4 GLIPR2 ZFHX4 SCN11A MLLT3 FCER2 MSL3 LIN7A RPL22L1 ZBTB38 MAN1A1 NFATC2IP SCNN1B NDUFB3 DNAH5 TRABD2B LRP1B PSIP1 PDE3A TBC1D4 CDC25B FES AXIN1 PRELID1 MYL12B KIAA1671 DSCAM ITCH RELL1 RASGEF1B CHI3L1 CAMK2A NUMA1 MS4A1 BMPER KBTBD8 NOTCH2 PTPN4 DAD1 TECPR1 B2M GLT1D1 PHF21A TMEM131 STIM1 NHERF1 MGRN1 GALT MAP2K6 PLAAT3 ARID4B C3 TM6SF1 SMIM14 TEX11 POLR2M PLBD1 CD226 ADAM9 CD5 SNX2 DENND3 CD6 KCNU1 GNAQ TRAF1 MTCL1 LAMA2 PLAC8 RUBCNL ERN1 IFI27L2 GPRASP2 PIK3AP1 ANKRD44 ABCA13 ITGA8 UBE2J2 LAMC2 COBL EGLN3 MS4A14 DNM3 ZNRF3 EML1 PRKCH TCF20 DACH2 EPSTI1 FAT1 LAX1 BMP2K TNFRSF18 GUCY2F ITGAM SEZ6L ARHGAP26 MTUS2 IFI44L ING4 MOSMO WDFY4 GRIK3 CLPP SASH1 MAP2K3 DAW1 PFDN2 FBN1 PHACTR1 RGS3 PPP1R16B MAPK8IP3 LCP2 MFSD6 HECTD2 TNFRSF13C ATP10D KCNK12 SLC14A2 MEF2C DLGAP1 ZNF215 SYNDIG1 CTSE ST8SIA2 SLC15A3 SPN UGGT2 CDH17 CDH7 ACVR1 RYR2 NCK2 MLLT6 USP4 ZAP70 TSPYL2 ATRNL1 TMTC2 C8A PIK3C2B HMGB2 GOLM2 DTX4 TTC29 DNAJC1 KIAA1217 KIF21B DTNB PLXND1 PPP1R13B VAV2 SCN8A MTRFR SEC22A SLC15A5 DDX24 UBL5 LARGE1 STXBP5L RNF180 CDH8 STOX2 TMC6 ADCY2 RIGI NKG7 CASQ2 CSMD2 LDLRAP1 CD79B SWAP70 AXL NFATC2 ERC2 NTM LRIG1 GRK5 NAIP SYNPO2 GRXCR1 SYTL3 SLC25A26 CDCA7L NTN1 NRG2 C1QTNF7 HLA-DOA LDB1 SEC16B OLFM1 TIMM22 COX17 TOX GRIA4 DGKA ERICH6B CALM2 CCDC3 RFX4 ADGRG4 ADGRD1 CACNB2 DGKZ CNIH3 PARM1 ZMAT4 GLRA1 SYT1 PAPPA THADA ABLIM3 FIGN FYN SYNPO MYRF RASGRP3 THEMIS EYA1 ADAMTS16 THRB GATAD2A PELI2 FGF14 COA1 GABBR2 ASPSCR1 FKBP5 FXYD5 ARHGEF28 SNX9 COLEC12 SAP25 DLG2 KCNK10 ABI2 CDKL5 STK38 GALNT13 SPSB1 MYO1E TOP1MT PPM1G RORA TNIK RELN ARK2N JAKMIP1 ADAMTS2 DPYS OSBPL10 CTIF NOL4 SERINC1 GIMAP8 PLXNB2 FPR3 TMEM50A PIK3R6 C8orf34 DENND2D IL12RB2 NSUN7 UST REEP1 GALM TMPRSS11F RASAL3 ETHE1 FDFT1 VCAM1 MICAL3 UPF2 ZFPM1 PDE10A TTC39B DOCK10 BCL9L PLEKHG3 PTPN22 TGFB1 HTATSF1 TBC1D22B KIAA0319L ADAM19 PADI1 CPXM2 STAT1 NEDD4L CD38 SLIT3 RGS1 ADGRL3 LIMD1 GNG2 GNAO1 RNF125 FNTA BANK1 SAMD4A TINAG CNTN6 GBP1 RETREG1 CHST11 SPSB4 LRGUK STK17A ANKRD35 TAFA1 TTN CFAP77 VWA5A CMTM8 RGS14 VAV3 MAN1C1 SYT9 LBH KSR2 DPP4 SULF2 ADGRE1 CD27 ODAD2 COL22A1 FRMPD3 NELL1 VCAN CLVS1 CPAMD8 STK10 SEL1L3 NCOA6 STAB2 ANTXR2 DAB1 SEMA6A HEATR9 ZEB2 SRC SIAH3 SLC38A11 TRIM8 FOXM1 COL5A1 BLK PCDH15 SAMHD1 TFEB CADM1 GLI2 NUDT1 AP1B1 HINT1 PTGS1 PPP3CA ACACB CD22 KCNG3 ARRB2 CCR6 NPDC1 CPT1A RGS10 FMN2 CRLF3 FCHSD2 EPB41L4B KCND3 FCN1 ATP2C1 NAV1 ID2 EYA2 OTOG CHMP7 MAN2A1 KCNJ3 ENO2 WDFY3 PTPN13 SV2C CASP8 RAB3C RAB31 SPNS3 LRP1 SCML4 PTPRT CD2 MCC SIRPG USP20 ITGA11 DOK2 TSPAN17 ABCA2 EVA1C LEF1 IFI30 NRP2 TMC2 LRFN5 DSE PDE9A GATA3 FN3KRP FGF1 TIGIT CISH XPNPEP2 SYPL1 FMN1 DLGAP2 GLMN GLCE SERINC5 MYO3B MAML2 EPHA7 FAM194C ZC3H7A ANKRD12 SLIRP PLB1 CCR7 SEC14L2 OAS1 ARHGAP20 DOCK9 F8 ARAP2 CDR2 SLC8A3 FSTL4 RAB27A ESRRG FERMT1 SYNJ1 SEMA5A ANK1 ALDH2 BCAT1 SPOCK2 PRKACB SDK1 STX10 SLC24A2 TAB2 SHC3 PLD5 FOXK1 UNC13D CNOT12 CCDC102B SEMA3A RTKN2 GOLGB1 CSNK1G1 SRGN FLNA CACNB3 ITGA9 DOP1B JADE3 RAB32 VIPR2 TSPAN5 DTNA ST6GALNAC5 GRHL2 IKBKE SNX25 HHIP FAM168A ZNF827 EBF3 PCSK5 SLC16A2 FBN2 MAGEH1 PUS10 CD7 MTERF4 NT5DC3 CD68 PDE8B OVCH1 AGBL1 CAPN9 VMP1 SUB1 TPO KLHL3 CALM3 NMNAT2 SP140 BAIAP2L1 SEMA4D PRKCE SNX4 NCKAP5 APP ITGAL GRIA3 FAM178B APBB1IP CFLAR ABRACL NDUFB8 ALPL SELENOW APOL5 MTHFD2 SLC25A21 GPRIN3 IFI44 LCK MAPK4 RIN3 CLEC2D MILR1 NOL4L RNASEL ATP8A2 SCIMP MIS18A GPR176 TGFBR3 RBFOX3 STX7 RGL1 SELPLG LMCD1 FBXO27 SKAP2 BRINP2 TBC1D2B PREX2 SCD5 CSNK1G2 FNBP1 CPA6 SLC15A2 ZNF292 SLFN12L USP53 USP6NL AGPAT3 CNBP BCL2 HCST SSX2IP BCAS2 FGD6 ARL2BP GIMAP4 CALML4 RASGRF2 ARHGEF7 CYYR1 NSD3 DEPTOR ANKS1B PTPN7 SLC8B1 PDGFRL HIVEP2 SV2B DBN1 KMT2A KCNJ6 PDCD1 CCDC9B P2RX4 PPP1CC CLEC9A BSDC1 CYRIA IQCH SACK1A ITGA6 ZNF704 F13A1 SUPT20H DNAJB4 CSF1R TFCP2 PLXNA4 TPT1 PEBP4 ZDHHC14 ABCC8 IL21 PRKCQ CHST15 ARHGAP24 DOK5 GAB2 SORBS2 BLNK FNDC3B SAMD12 CDC42BPA CTTNBP2 BEND5 NAV2 STN1 MKI67 IL7R ZNF423 EIF4E3 SATB1 YEATS2 CLEC17A NR1H4 GABRR1 FCRLA CCM2 CIITA OCA2 SPINK5 FBXO42 FYB1 GLUL TMEM156 CACYBP RBMS1 SIRAL2 GRID1 TXK PTPRC ETS1 PBXIP1 KANSL1 MYB SLC39A8 ZSCAN21 GABRB2 SPSB3 CABP7 TOM1 SUGCT RAB30 MAP3K14 ARHGAP30 VPREB3 TSPAN32 P3H2 IGBP1 TXNDC16 ETV5 ATP5MJ DPP10 FCHO2 ZNF57 MSR1 MOXD1 COL14A1 TEC SESN1 SLC22A23 CD3G BMERB1 CFDP1 ANKZF1 THBS4 SMOC2 SOBP KCNC2 DGUOK RGSL1 AHNAK FCRL5 SEMA7A TRAF2 ASH1L ATXN7L1 RCAN3 COL4A1 ITM2A HIP1R TMX1 RNF19A XDH MYLK SLC13A3 HSPA12A ARHGAP42 MMP28 CCDC88B CPNE4 SH3RF1 NFIC TRERF1 LRP2 LAG3 NAALADL2 ST14 MAPRE2 ACTN1 DPYD TUSC3 GFOD1 RNF149 ADAMTS10 TRPC3 RGS8 ATP2B2 BPTF VPS13A SLC6A11 CDYL2 PTK2 RALYL TBXAS1 MEIS2 MEIS1 LCE5A COX7A2 SLA RFX8 CCDC50 LPCAT1 WSB2 ADGRF5 ZNF609 DHRS3 IFNAR1 WNT7A STAT5B CNTNAP4 KMO NAB1 NDUFV2 SLC16A12 DNER IQGAP2 TCF7 ADCY5 CFAP43 SMOC1 CTSZ RASGRP1 CDYL ASMTL ICAM2 GPC4 MEGF11 FAT4 NTNG1 OPCML ANXA4 GSDME MERTK EPHB6 IRF8 CD84 DRAM2 SPEN CHD7 SLC4A10 CLSTN1 GEN1 DUSP16 SLAMF1 EPB41L3 WNT3A COMMD6 PRKCSH PEPD KCNK5 CTLA4 IL2RB MCUB PKN1 CPNE5 BTK CACNA1E SYTL5 KCTD12 HPS3 GIPC2 SH3BP1 GDNF GFRA2 BTBD10 RGL3 AAK1 RPH3A DIAPH1 RPH3AL SLCO3A1 TSC22D4 FREM2 CA5B LPL WDR64 DNAH9 CADPS SMDT1 JUNB MET GRAMD1A NFATC1 CD1C HTR2A AP2A2 EPHA3 EPHA10 TRIO MINDY1 CYBB CAPZB VEPH1 DPY19L1 ARHGEF1 UXS1 BCL11B ZZEF1 EPS15 ARHGAP45 EVL TARS3 HVCN1 AKAP6 TMEM204 PRKD3 CACNA1C SUFU IL2RG COBLL1 KAT2B DSTYK ARHGAP35 GRK3 EBF1 ARHGAP15 KLF12 RANBP9 GRIA1 SPON1 TSHZ2 CLEC2B RPS14 LUC7L SULF1 VASH1 SENP7 EDAR PRICKLE2 CTSW JUND CACNA2D4 CD96 SLC18A1 KCNAB2 SLFN5 TGM3 FAM222B FBXL20 COL6A5 TLE1 RAB3B YY1AP1 KPNA4 PTPN11 FAM171B FNBP1L KCNQ1 FAM78A HYDIN SH3PXD2B GGT7 ITPR1 TESC SIGIRR CREBRF UBASH3B PAX8 N4BP2L2 FRMPD1 PITPNC1 PTPRG OTULINL RIMKLA ITGB8 HHAT STING1 ACSS3 KCNK1 PCSK1N TSPAN33 TNFRSF10D KIF13A DENND4C BLVRA ITGB1 GZMK P2RX1 CLDN23 ST3GAL6 USH2A ST8SIA1 RSPH14 CD83 UBASH3A TIAM1 FSTL5 ADAMTSL1 BICDL1 GIMAP1 GALNT17 PLPPR5 EFR3B IGSF21 CDC42SE2 DPEP2 MYO16 PTPRA PRKAG2 CNTN4 TCF12 GRB14 PKIG UQCRQ PDZD2 RGCC CASP12 DDX60 ADAMTS3 ATF1 GRAP LPIN2 FAM135B MYH9 SSBP2 EDARADD AMOT SH3RF2 HHEX PLEKHM3 DOCK7 KCNMA1 HERC4 ILKAP PFKFB2 CYB5A CD180 LRRC8C SAMD9 NCAM1 SGSM1 TMEM273 SPEF2 GBF1 JUN SNX29 PLPPR1 PPP2R5C SMCO4 GRIN3B ZNF512B NOX3 JAM3 DGKH CDS1 FLT1 DOCK3 PRKG2 CDH12 ALK KYNU THYN1 GSAP TEX29 KIAA0513 OAS2 GABRB1 MMP16 ASAP2 TNFRSF25 PLXNA2 COL12A1 N4BP1 MPEG1 DENND5B DEF6 RAPGEF5 CCDC7 RHOQ ATP10A TOPORS SIK3 MBOAT2 ADAMTS12 ARHGAP44 TXNDC12 TNC CDK15 RUNX1 TMTC1 TMED8 MRTFA RAD51C ASTN2 ZSCAN26 PSD3 FHOD3 ATP10B TPRG1 CEP112 RTP5 BAZ1B ACOT7 PDE4D PARVA CCL5 DGKG CD5L SRSF3 ADAM22 GSG1L CSMD3 CYP46A1 PHACTR2 SLC9A9 TC2N KAT6B MROH5 CDK14 JPH3 SH2D2A LAT LRRC8D DZIP1L LAMB4 ADAMTS9 NCKAP5L KLHL14 IL6R ELOC DPP6 PKHD1L1 PFKFB4 COL6A6 CHMP3 EGFLAM MROH2B STAT4 SMC6 FLT3LG LDLRAD4 PLCG1 RANBP6 RIMS1 NBEAL2 NALCN CPED1 UBE2U TNRC6C MAB21L4 DOCK4 CD40LG DMXL2 EXOC6B MTUS1 PLCE1 ADGRB2 LAD1 TENM4 GGT5 MUC13 TOX2 HNRNPLL TRPS1 PITPNM1 NYAP2 FGFR2 CARD6 RGS7 RNF213 NEK7 FRMD4B CSF1 ZDHHC21 CBLB ARRB1 IFI6 ACAP1 HLA-DMA PLA2G4D STK32B IL11RA PLCB4 GPR149 PDK4 CRTAC1 CNGB3 RBL2 SLC12A6 EFCC1 VPS13C CLIP1 CSGALNACT1 ATP5F1B SH2D1A ITPKB LMF1 GLCCI1 NTSR1 GRN NELL2 VPS51 NTF3 CYLD DNAH11 SOX5 MN1 CR2 NCAM2 PDE6D CNTN2 RIN2 GRIP1 CFAP61 ARHGAP10 MT-CO2 PPFIA2 ITK NEDD4 GGA2 VAMP5 PLAAT4 ZC3HAV1 FGD2 DNAH8 RHOF SNTB1 EVI5 CGNL1 CFAP58 APCDD1 ELL3 KALRN EPHB1 EPB41 EPC1 ZNF318 NUCB2 PLEC RASSF1 CNTNAP5 ME1 KCTD6 ANTXR1 CAB39 ROS1 ANKRD11 BTN2A1 PRRC2B IFNAR2 NDFIP1 HLA-DRA PAX5 CCDC136 GFRA1 GRAMD2B BCAR3 SDK2 GRK6 LRP12 PSTPIP1 RNF212B TNS4 SRRM4 EPM2A MAML3 CD74 ICOS PHYHIPL RBM15B BNC2 GAREM1 PTPRR DYTN PYHIN1 FAM3C NCF1 LAT2 PDILT DMXL1 PAM ADGRL1 FAM107A ADTRP CEP128 FGFR1OP2 AKNA TRPC4AP IFNG PTCHD4 ADGRV1 AHI1 MPP4 CARMIL1 RGS7BP QSOX2 LIMS1 GYS1 MDFIC SPAG17 LRRK1 RAP1A SLC7A5 RALGDS SYK DSCAML1 FAT3 AGO3 LYN AHSA1 ACIN1 HSF1 FCRL1 HLA-DOB FGD3 ADAMTSL3 SMAP1 ARHGEF3 LTBP1 ADCY8 STAP1 ASTN1 TCF4 SPTBN1 IKZF2 CD3D EAF2 PRKX ARL4C MOB3B CPQ TRIB2 SPATA16 CCND2 BACE2 MRPL34 CCDC33 TNFRSF1B MSI2 GPI GDI2 CAMK2D TLK1 ZFP36L2 PCSK2 KHDRBS2 ERICH3 OPTN ARGLU1 ZDHHC20 SPTAN1 MDGA2 FAM167A WDR17 GIMAP6 ITGBL1 RALGPS2 SOS1 ZC3H13
Column: Table_2.xlsx-SLX321-v1mac_pvsm_up-AGM

Paper: PMC8242952
